Paper: PMC12375355
Gene lists read by software from the paper's tables and supplementary files (Rummagene). Names were converted to human gene symbols, whatever the organism studied; row order is not kept.

Column: dddt-19-7161.nxml-Table_2-Gene
Genes (12): ARHGDIA, CDK2, IGF1, IL3, IL3RA, ITGAV, NGFR, NTRK1, NTRK2, SORT1, SPP1, VTN
